Gene lists read by software from the paper's tables and supplementary files (Rummagene). Names were converted to human gene symbols, whatever the organism studied; row order is not kept.

Genes (526): AARSD1, ABCB6, ADORA2A, AKAIN1, AMELY, AMIGO3, AMY1A, AMY1B, AMY1C, ANKHD1, ANKHD1-EIF4EBP3, ANKRD23, APOC2, APOC4, ARHGEF18, ARPC4-TTLL3, ARPIN-AP3S2, AS3MT, ASIP, ATF7-NPFF, ATP5ME, ATP5MF-PTCD1, ATP6V0C, BBS1, BCL2L2-PABPN1, BIVM-ERCC5, BOLA2, BOLA2B, BPY2, BPY2B, BPY2C, BSCL2, C11orf52, C11orf98, C19orf33, C1QTNF5, C20orf141, C21orf140, C4A, C4B, CASTOR1, CCDC169-SOHLH2, CDC26, CDK3, CDRT4, CDSN, CDY1, CDY1B, CDY2A, CDY2B, CELF6, CEMP1, CERS1, CFAP126, CFAP298-TCP10L, CFHR2, CGB1, CHKB, CHURC1-FNTB, CIDEB, CKLF, CKLF-CMTM1, CKMT1A, CLDN22, CNPY2, COA3, COMMD1, COMMD3-BMI1, COX6A2, COX7B2, COX8A, CPT1B, CPZ, CRYAA, CT45A2, CT45A3, CT45A5, CT45A6, CT45A7, CT45A8, CT45A9, CT47A1, CT47A10, CT47A11, CT47A12, CT47A2, CT47A3, CT47A4, CT47A5, CT47A6, CT47A7, CT47A8, CT47A9, CTAG1A, CTAG1B, CTAGE15, CTRL, CXCR5, CXorf49, CXorf49B, CYP2C19, CYP51A1, DAZ1, DAZ2, DAZ3, DAZ4, DCANP1, DDI2, DDT, DEFA1, DEFA1B, DEFA3, DEFA5, DEFA6, DEFB1, DEFB103A, DEFB103B, DEFB119, DEFB121, DEFB123, DEFB127, DMRTC1, DMRTC1B, DNAAF10, DNAAF19, DNAJC25-GNG10, DPM3, DPY30, ECSCR, EEF1G, EFNA4-EFNA3, EIF3CL, EIF4A1, EIF4EBP3, EMC6, EVA1B, F8A3, FABP9, FAM156A, FAM156B, FAM187A, FAM24B, FAM47E-STBD1, FDX2, FMC1-LUC7L2, FSBP, FUT5, GAGE10, GAGE12B, GAGE12C, GAGE12D, GAGE12E, GAGE12F, GAGE12G, GAGE12H, GAGE12J, GAGE13, GALNT4, GAST, GCHFR, GDF1, GGTLC3, GJA9, GNAT2, GOLGA6C, GOLGA6L1, GOLGA8H, GOLGA8K, GOLGA8O, GOLGA8Q, GOLGA8T, GPS2, GRAP, GTF2A1L, GTF2H4, H2AB3, H2AC13, H2AP, H2BC12L, H2BC13, H3-4, H3C1, H3C11, H3C12, H3C13, H3C14, H3C15, H3C4, H3C6, H3C7, H4C14, H4C15, H4C2, H4C3, HBA1, HBA2, HBG1, HDAC10, HEPN1, HOXD3, HOXD4, HSFX1, HSFX2, HSFY1, HSPE1-MOB4, HTD2, IFNAR2-IL10RB, IGFLR1, INO80B, INS, IPO4, IQCF5, IQCF6, IRF9, ISY1-RAB43, ITIH4, JMJD7, KCNA6, KDM5D, KHDC1L, KLK9, KLRC3, KRTAP1-4, KRTAP12-3, KRTAP12-4, KRTAP19-3, KRTAP19-5, KRTAP19-7, KRTAP21-2, KRTAP6-1, KRTDAP, LCE1A, LCE1D, LCE3C, LELP1, LHB, LIMS3, LIMS4, LOC102723553, LOC102724023, LOC102724200, LOC102724594, LOC102724652, LOC127814297, LRRC24, LTC4S, LY6G6D, LY6G6F, LY6G6F-LY6G6D, LY75-CD302, MAGEA2, MAGEA2B, MAGED4, MAGED4B, MBD3L4, MFRP, MIA, MMP23B, MRPL12, MRPS28, MSH5, MSMB, MSMP, MT1A, MTCL3, MTHFS, MUSTN1, MZT2B, NBPF10, NBPF14, NBPF15, NBPF20, NBPF26, NDST2, NDUFA7, NDUFC2-KCTD14, NEDD8-MDP1, NEURL2, NHEJ1, NICOL1, NME1-NME2, NME2, NMS, NOXO1, NPB, NPFF, NPIPA2, NPIPA3, NPIPA7, NPIPA8, NPIPA9, NPIPB12, NPIPB13, NPIPB4, NPIPB5, NPIPB9, NT5C1B-RDH14, NUTM2B, NXF2, NXF2B, NXNL1, OC90, OMP, OPN1MW, OPN1MW2, OPN1MW3, OR2T29, OR2T5, OR4F3, OVCA2, OXT, P3R3URF-PIK3R3, PAGE2B, PALM2AKAP2, PCDH20, PEBP4, PEDS1-UBE2V1, PET117, PF4V1, PGA5, PGAM2, PIK3R2, PLA2G10, PLSCR3, PMF1-BGLAP, POC1B-GALNT4, POLR2J2, POTEB, POTEB2, PPAN, PPAN-P2RY11, PPIAL4E, PPIAL4F, PRAMEF11, PRAMEF25, PRAMEF26, PRH1, PRICKLE4, PRM1, PRM3, PRR20A, PRR20B, PRR20C, PRR20D, PRR20E, PRR23D1, PRR23D2, PRY, PRY2, PSMC1, PTGES3L-AARSD1, PTH2, PTPRCAP, PXMP2, RAB43, RAB5IF, RANGRF, RASA4B, RBIS, RBMY1A1, RBMY1B, RBMY1D, RBMY1E, RBMY1F, RBMY1J, RETN, RGPD1, RGPD2, RGPD5, RGPD6, RIMBP3B, RIMBP3C, RNASE11, ROMO1, RPL17-C18orf32, RPL36A-HNRNPH2, RPS10, RPS10-NUDT3, S100A12, S100A7, S100G, SAA2-SAA4, SAA4, SAPCD1, SARS2, SCGB1A1, SCGB1C1, SCGB1C2, SCGB1D1, SCGB1D2, SCGB1D4, SCGB2A1, SEBOX, SERF1A, SERF1B, SERF2, SFT2D3, SIGLEC5, SLC31A2, SLCO1B3-SLCO1B7, SLX1A, SMIM11, SMIM23, SMIM34, SNURF, SPACA5, SPACA5B, SPAG11A, SPAG11B, SPANXA1, SPANXA2, SPANXB1, SPATA31A5, SPATA31A7, SPATA45, SPDYE2, SPDYE2B, SPINK8, SPINT3, SPINT4, SPMIP10, SRSF9, SRXN1, SRY, SSX2, SSX2B, SSX4, SSX4B, ST20-MTHFS, STARD5, STH, STON1-GTF2A1L, SULT1A3, SULT1A4, SYCE1, SYCE3, SYNJ2BP-COX16, TAX1BP3, TBC1D3, TBC1D3C, TBC1D3D, TBC1D3E, TBC1D3G, TBC1D3H, TBC1D3I, TBC1D3K, TCP11X2, TEN1, TEX28, TGIF2-RAB5IF, TGIF2LY, TICAM2, TLCD4-RWDD3, TM9SF1, TMED7-TICAM2, TMEM256, TMEM278, TMEM35B, TMOD4, TMSB10, TMSB15B, TNFRSF6B, TNFSF12-TNFSF13, TNP1, TOMM6, TP53TG3, TP53TG3B, TP53TG3C, TP53TG3E, TP53TG3F, TREX1, TRIM34, TRIM39-RPP21, TRIM49D2, TRIM6-TRIM34, TSPY1, TSPY10, TSPY2, TSPY3, TSPY4, TSPY8, TSPY9, TSSK2, TSSK3, TTC4, TUBB3, TVP23C-CDRT4, TXNDC5, U2AF1, UBE2V1, UGT2A2, UPK3BL1, USP17L11, USP17L12, USP17L13, USP17L15, USP17L17, USP17L18, USP17L19, USP17L20, USP17L21, USP17L22, USP17L24, USP17L25, USP17L26, USP17L27, USP17L28, USP17L29, USP17L30, USP17L4, USP17L5, VCY, VCY1B, XAGE1A, XAGE1B, XAGE3, ZACN, ZC2HC1B, ZFPL1, ZHX1-C8orf76, ZNF177, ZNF410, ZNF559-ZNF177, ZNF564, ZNF709, ZSCAN32
Column: 13059_2015_734_MOESM6_ESM.xlsx-Sheet1-Ensembl_Gene_ID

Genes (562): AARSD1, ABCB6, ADORA2A, AKAIN1, AMELY, AMIGO3, AMY1A, AMY1B, AMY1C, ANKHD1, ANKHD1-EIF4EBP3, ANKRD23, APOC2, APOC4, AQP1, ARHGEF18, ARPC4-TTLL3, ARPIN-AP3S2, AS3MT, ASIP, ATP5ME, ATP5MF-PTCD1, ATP6V0C, BBS1, BCL2L2-PABPN1, BIVM-ERCC5, BOLA2, BOLA2B, BPY2, BPY2B, BPY2C, BSCL2, C11orf52, C11orf98, C19orf33, C1QTNF5, C20orf141, C21orf140, C4A, C4B, C8orf44-SGK3, CASTOR1, CCDC169-SOHLH2, CDC26, CDK3, CDRT4, CDSN, CDY1, CDY1B, CDY2A, CDY2B, CELF6, CEMP1, CERS1, CFAP126, CFAP206, CFHR2, CGB1, CHD2, CHKB, CHURC1-FNTB, CIDEB, CKLF, CKLF-CMTM1, CKMT1A, CLDN22, CLN3, CNPY2, COA3, COMMD1, COMMD3-BMI1, COX6A2, COX7B2, COX8A, CPT1B, CPZ, CRYAA, CT45A2, CT45A3, CT45A5, CT45A6, CT45A7, CT45A8, CT45A9, CT47A1, CT47A10, CT47A11, CT47A12, CT47A2, CT47A3, CT47A4, CT47A5, CT47A6, CT47A7, CT47A8, CT47A9, CTAG1A, CTAG1B, CTAGE15, CTAGE4, CTAGE8, CTRL, CXCR5, CXorf49, CXorf49B, CYP2C19, CYP51A1, DAZ1, DAZ2, DAZ3, DAZ4, DCAF8, DCANP1, DDI2, DDT, DDX3Y, DEFA1, DEFA1B, DEFA3, DEFA5, DEFA6, DEFB1, DEFB103A, DEFB103B, DEFB119, DEFB121, DEFB123, DEFB127, DMRTC1, DMRTC1B, DNAAF10, DNAAF19, DNAJC25-GNG10, DPM3, DPY30, ECSCR, EEF1G, EIF1AY, EIF3CL, EIF4A1, EIF4EBP3, EMC6, EVA1B, F8A2, F8A3, FABP9, FAM156A, FAM156B, FAM187A, FAM24B, FAM47E-STBD1, FDX2, FSBP, FUT5, GAGE10, GAGE12C, GAGE12D, GAGE12E, GAGE12F, GAGE12G, GAGE12H, GAGE12J, GAGE13, GAGE2E, GALNT4, GALT, GAST, GCHFR, GDF1, GGTLC3, GJA9, GNAT2, GOLGA6C, GOLGA6L22, GOLGA8H, GOLGA8K, GOLGA8O, GOLGA8Q, GOLGA8T, GPR75-ASB3, GPS2, GRAP, GTF2A1L, GTF2H4, H2AB3, H2AC13, H2AC19, H2AP, H2BC12L, H2BC13, H3-4, H3-7, H3C1, H3C11, H3C12, H3C13, H3C14, H3C15, H3C2, H3C3, H3C4, H3C6, H3C7, H4C14, H4C15, H4C2, H4C3, HBA1, HBA2, HBG1, HDAC10, HEPN1, HOXD3, HOXD4, HSFX1, HSFX2, HSFY1, HSFY2, HSPE1-MOB4, IER3IP1, IGFLR1, INO80B, INS, IPO4, IQCF5, IQCF6, IRF9, ISY1-RAB43, ITGB3, ITIH4, JMJD7, KCNA6, KCNMB2, KDM5D, KHDC1L, KLK9, KLRC3, KRTAP1-4, KRTAP12-3, KRTAP12-4, KRTAP19-3, KRTAP19-5, KRTAP19-7, KRTAP21-2, KRTAP6-1, KRTDAP, LCE1A, LCE1D, LCE3C, LCN6, LELP1, LHB, LIMS3, LRRC24, LTC4S, LUC7L2, LY6G6D, LY6G6F, LY75-CD302, MAGEA2, MAGEA2B, MAGED4, MAGED4B, MBD3L4, MEF2B, MFRP, MIA, MICOS10-NBL1, MMP23B, MRPL12, MRPS28, MSANTD3-TMEFF1, MSH5, MSMB, MSMP, MT1A, MTCL3, MTHFS, MUSTN1, MZT2B, NBPF10, NBPF14, NBPF15, NBPF8, NDST2, NDUFA7, NDUFC2-KCTD14, NEDD8-MDP1, NEURL2, NHEJ1, NICOL1, NLGN4Y, NME1-NME2, NME2, NMS, NOXO1, NPB, NPFF, NPIPA1, NPIPA2, NPIPA3, NPIPA7, NPIPA8, NPIPB3, NPIPB4, NPIPB5, NPIPB9, NT5C1B-RDH14, NUTM2B, NXF2, NXF2B, NXNL1, OC90, OMP, OPN1MW, OPN1MW2, OR2T29, OR2T5, OR4F16, OR4F29, OR4F3, OVCA2, OXT, PAGE2B, PAGR1, PAK6, PALM2AKAP2, PCDH11Y, PCDH20, PEBP4, PEDS1-UBE2V1, PET117, PF4V1, PGA5, PGAM2, PGBD3, PIK3R2, PLA2G10, PMF1-BGLAP, POC1B-GALNT4, POLR2J2, POTEB, POTEB2, PPAN, PPAN-P2RY11, PPIAL4D, PPIAL4E, PPIAL4F, PRAMEF11, PRAMEF26, PRH1, PRICKLE4, PRM1, PRM3, PRORP, PRR20A, PRR20B, PRR20C, PRR20D, PRR20E, PRR23D1, PRR23D2, PRY, PRY2, PSMA1, PSMA2, PSMC1, PTGES3L-AARSD1, PTH2, PTPRCAP, PXMP2, RAB43, RAB5IF, RANGRF, RASA4B, RBIS, RBMY1A1, RBMY1B, RBMY1D, RBMY1E, RBMY1F, RBMY1J, RETN, RGPD1, RGPD2, RGPD5, RGPD6, RIMBP3B, RIMBP3C, RNASE11, RNASE4, ROMO1, RPL17-C18orf32, RPL36A-HNRNPH2, RPL41, RPP14, RPS10, RPS10-NUDT3, RPS4Y1, RPS4Y2, S100A12, S100A7, S100G, SAA2-SAA4, SAA4, SAPCD1, SARS2, SCGB1A1, SCGB1C1, SCGB1C2, SCGB1D1, SCGB1D2, SCGB1D4, SCGB2A1, SDHD, SEBOX, SERF1A, SERF1B, SERF2, SFT2D3, SIGLEC5, SLC25A10, SLC31A2, SLX1A, SMIM11, SMIM23, SNURF, SPACA5, SPACA5B, SPAG11A, SPAG11B, SPANXA1, SPANXA2, SPANXB1, SPATA31A5, SPATA31A7, SPATA45, SPDYE2, SPDYE2B, SPINK8, SPINT3, SPINT4, SPMIP10, SRSF9, SRXN1, SRY, SSX2, SSX2B, SSX4, SSX4B, ST20-MTHFS, STARD5, STH, STON1-GTF2A1L, SULT1A3, SULT1A4, SYCE1, SYCE3, SYNJ2BP-COX16, TAP2, TARDBP, TAX1BP3, TBC1D26, TBC1D3, TBC1D3B, TBC1D3C, TBC1D3E, TBC1D3G, TBC1D3I, TBC1D3K, TBL1Y, TCP11X2, TEN1, TEX28, TGIF2-RAB5IF, TGIF2LY, TICAM2, TIMM10B, TLCD4-RWDD3, TLR9, TM9SF1, TMED7-TICAM2, TMEM239, TMEM256, TMEM278, TMEM35B, TMOD4, TMSB10, TMSB15B, TNFRSF6B, TNFSF12-TNFSF13, TNP1, TOMM6, TP53TG3, TP53TG3B, TP53TG3C, TRAPPC10, TREX1, TRIM34, TRIM39-RPP21, TRIM49D2, TRIM6-TRIM34, TRPV1, TSPAN7, TSPY1, TSPY10, TSPY2, TSPY3, TSPY4, TSPY8, TSSK2, TSSK3, TTC4, TUBB3, TVP23C-CDRT4, TXNDC5, U2AF1, UBE2V1, UGT2A1, UGT2A2, UPK3BL1, UQCR11, USP17L11, USP17L12, USP17L13, USP17L15, USP17L17, USP17L18, USP17L19, USP17L20, USP17L21, USP17L22, USP17L23, USP17L24, USP17L25, USP17L26, USP17L27, USP17L28, USP17L29, USP17L30, USP17L4, USP17L5, USP9Y, UTY, VCY, VCY1B, XAGE1A, XAGE1B, XAGE3, ZACN, ZC2HC1B, ZFPL1, ZFY, ZHX1-C8orf76, ZNF177, ZNF410, ZNF559-ZNF177, ZNF564, ZNF709, ZNF747, ZNF763, ZSCAN32
Column: 13059_2015_734_MOESM6_ESM.xlsx-Sheet1-Associated_Gene_Name

Genes (543): AARSD1, ABCB6, ADORA2A, AKAIN1, AMELY, AMIGO3, AMY1A, AMY1B, AMY1C, ANKHD1, ANKHD1-EIF4EBP3, ANKRD23, APOC2, APOC4, ARHGEF18, ARPC4-TTLL3, ARPIN-AP3S2, AS3MT, ASIP, ATP5ME, ATP5MF-PTCD1, ATP6V0C, BBS1, BCL2L2-PABPN1, BIVM-ERCC5, BOLA2, BOLA2B, BPY2, BPY2B, BPY2C, BSCL2, C11orf52, C11orf98, C19orf33, C1QTNF5, C20orf141, C21orf140, C4A, C4B, C8orf44-SGK3, CASTOR1, CCDC169-SOHLH2, CDC26, CDK3, CDRT4, CDSN, CDY1, CDY1B, CDY2A, CDY2B, CELF6, CEMP1, CERS1, CFAP126, CFAP206, CFHR2, CGB1, CHD2, CHKB, CHURC1-FNTB, CIDEB, CKLF, CKLF-CMTM1, CKMT1A, CLDN22, CNPY2, COA3, COMMD1, COMMD3-BMI1, COX6A2, COX7B2, COX8A, CPT1B, CPZ, CRYAA, CT45A2, CT45A3, CT45A5, CT45A6, CT45A7, CT45A8, CT45A9, CT47A1, CT47A10, CT47A11, CT47A12, CT47A2, CT47A3, CT47A4, CT47A5, CT47A6, CT47A7, CT47A8, CT47A9, CTAG1A, CTAG1B, CTAGE15, CTAGE4, CTAGE8, CTRL, CXCR5, CXorf49, CXorf49B, CYP2C19, CYP51A1, DAZ1, DAZ2, DAZ3, DAZ4, DCAF8, DCANP1, DDI2, DDT, DDX3Y, DEFA1, DEFA1B, DEFA3, DEFA5, DEFA6, DEFB1, DEFB103A, DEFB103B, DEFB119, DEFB121, DEFB123, DEFB127, DMRTC1, DMRTC1B, DNAAF10, DNAAF19, DNAJC25-GNG10, DPM3, DPY30, ECSCR, EEF1G, EIF1AY, EIF3CL, EIF4A1, EIF4EBP3, EMC6, EVA1B, F8A2, F8A3, FABP9, FAM156A, FAM156B, FAM187A, FAM24B, FAM47E-STBD1, FDX2, FSBP, FUT5, GAGE10, GAGE12C, GAGE12D, GAGE12E, GAGE12F, GAGE12G, GAGE12H, GAGE12J, GAGE13, GAGE2E, GALNT4, GAST, GCHFR, GDF1, GGTLC3, GJA9, GNAT2, GOLGA6C, GOLGA6L22, GOLGA8H, GOLGA8K, GOLGA8O, GOLGA8Q, GOLGA8T, GPR75-ASB3, GPS2, GRAP, GTF2A1L, GTF2H4, H2AB3, H2AC13, H2AC19, H2AP, H2BC12L, H2BC13, H3-4, H3-7, H3C1, H3C11, H3C12, H3C13, H3C14, H3C15, H3C2, H3C3, H3C4, H3C6, H3C7, H4C14, H4C15, H4C2, H4C3, HBA1, HBA2, HBG1, HDAC10, HEPN1, HOXD3, HOXD4, HSFX1, HSFX2, HSFY1, HSPE1-MOB4, IER3IP1, IGFLR1, INO80B, INS, IPO4, IQCF5, IQCF6, IRF9, ISY1-RAB43, ITIH4, JMJD7, KCNA6, KCNMB2, KDM5D, KHDC1L, KLK9, KLRC3, KRTAP1-4, KRTAP12-3, KRTAP12-4, KRTAP19-3, KRTAP19-5, KRTAP19-7, KRTAP21-2, KRTAP6-1, KRTDAP, LCE1A, LCE1D, LCE3C, LELP1, LHB, LIMS3, LRRC24, LTC4S, LUC7L2, LY6G6D, LY6G6F, LY75-CD302, MAGEA2, MAGEA2B, MAGED4, MAGED4B, MBD3L4, MEF2B, MFRP, MIA, MICOS10-NBL1, MMP23B, MRPL12, MRPS28, MSANTD3-TMEFF1, MSH5, MSMB, MSMP, MT1A, MTCL3, MTHFS, MUSTN1, MZT2B, NBPF10, NBPF14, NBPF15, NBPF8, NDST2, NDUFA7, NDUFC2-KCTD14, NEDD8-MDP1, NEURL2, NHEJ1, NICOL1, NLGN4Y, NME1-NME2, NME2, NMS, NOXO1, NPB, NPFF, NPIPA2, NPIPA3, NPIPA7, NPIPA8, NPIPB3, NPIPB4, NPIPB5, NPIPB9, NT5C1B-RDH14, NUTM2B, NXF2, NXF2B, NXNL1, OC90, OMP, OPN1MW, OPN1MW2, OR2T29, OR2T5, OR4F16, OR4F29, OR4F3, OVCA2, OXT, PAGE2B, PAGR1, PAK6, PALM2AKAP2, PCDH11Y, PCDH20, PEBP4, PEDS1-UBE2V1, PET117, PF4V1, PGA5, PGAM2, PGBD3, PIK3R2, PLA2G10, PMF1-BGLAP, POC1B-GALNT4, POLR2J2, POTEB, POTEB2, PPAN, PPAN-P2RY11, PPIAL4D, PPIAL4E, PPIAL4F, PRAMEF11, PRAMEF26, PRH1, PRICKLE4, PRM1, PRM3, PRORP, PRR20A, PRR20B, PRR20C, PRR20D, PRR20E, PRR23D1, PRR23D2, PRY, PRY2, PSMA2, PSMC1, PTGES3L-AARSD1, PTH2, PTPRCAP, PXMP2, RAB43, RAB5IF, RANGRF, RASA4B, RBIS, RBMY1A1, RBMY1B, RBMY1D, RBMY1E, RBMY1F, RBMY1J, RETN, RGPD1, RGPD2, RGPD5, RGPD6, RIMBP3B, RIMBP3C, RNASE11, ROMO1, RPL17-C18orf32, RPL36A-HNRNPH2, RPL41, RPS10, RPS10-NUDT3, RPS4Y1, RPS4Y2, S100A12, S100A7, S100G, SAA2-SAA4, SAA4, SAPCD1, SARS2, SCGB1A1, SCGB1C1, SCGB1C2, SCGB1D1, SCGB1D2, SCGB1D4, SCGB2A1, SEBOX, SERF1A, SERF1B, SERF2, SFT2D3, SIGLEC5, SLC31A2, SLX1A, SMIM11, SMIM23, SNURF, SPACA5, SPACA5B, SPAG11A, SPAG11B, SPANXA1, SPANXA2, SPANXB1, SPATA31A5, SPATA31A7, SPATA45, SPDYE2, SPDYE2B, SPINK8, SPINT3, SPINT4, SPMIP10, SRSF9, SRXN1, SRY, SSX2, SSX2B, SSX4, SSX4B, ST20-MTHFS, STARD5, STH, STON1-GTF2A1L, SULT1A3, SULT1A4, SYCE1, SYCE3, SYNJ2BP-COX16, TAX1BP3, TBC1D26, TBC1D3, TBC1D3B, TBC1D3C, TBC1D3E, TBC1D3G, TBC1D3I, TBC1D3K, TBL1Y, TCP11X2, TEN1, TEX28, TGIF2-RAB5IF, TGIF2LY, TICAM2, TIMM10B, TLCD4-RWDD3, TM9SF1, TMED7-TICAM2, TMEM256, TMEM278, TMEM35B, TMOD4, TMSB10, TMSB15B, TNFRSF6B, TNFSF12-TNFSF13, TNP1, TOMM6, TP53TG3, TP53TG3B, TP53TG3C, TREX1, TRIM34, TRIM39-RPP21, TRIM49D2, TRIM6-TRIM34, TRPV1, TSPY1, TSPY10, TSPY2, TSPY3, TSPY4, TSPY8, TSSK2, TSSK3, TTC4, TUBB3, TVP23C-CDRT4, TXNDC5, U2AF1, UBE2V1, UGT2A1, UGT2A2, UPK3BL1, UQCR11, USP17L11, USP17L12, USP17L13, USP17L15, USP17L17, USP17L18, USP17L19, USP17L20, USP17L21, USP17L22, USP17L23, USP17L24, USP17L25, USP17L26, USP17L27, USP17L28, USP17L29, USP17L30, USP17L4, USP17L5, USP9Y, UTY, VCY, VCY1B, XAGE1A, XAGE1B, XAGE3, ZACN, ZC2HC1B, ZFPL1, ZFY, ZHX1-C8orf76, ZNF177, ZNF410, ZNF559-ZNF177, ZNF564, ZNF709, ZNF763, ZSCAN32
Column: 13059_2015_734_MOESM6_ESM.xlsx-Sheet1-HGNC_symbol

Paper: PMC4558956
